Paper: PMC10293934
Gene lists read by software from the paper's tables and supplementary files (Rummagene). Names were converted to human gene symbols, whatever the organism studied; row order is not kept.

Column: RA-013-D3RA02901H-s001.pdf-1-Unnamed_0; RA-013-D3RA02901H.pdf-0-No; RA-013-D3RA02901H.pdf-2-No
Genes (6): IL1A, IL2, IL3, IL4, IL5, IL6
